Paper: PMC12681178 (part 1 of 3)
Source: Rummagene, which extracts columns of genes from supplementary tables. Genes are given as human symbols even where the study used another organism, and not in the table's order.

Column: 13041_2025_1258_MOESM7_ESM.xlsx-TableS1-The_results_of_UTMOST
Genes (2216): AADAT, AAK1, AAMP, AASDH, ABCA12, ABCB11, ABCB6, ABCE1, ABCG2, ABCG5, ABCG8, ABHD18, ABI2, ABRAXAS1, ACAA2, ACADL, ACKR3, ACMSD, ACOX3, ACOXL, ACP1, ACSL1, ACSL3, ACTG2, ACTR1B, ACTR2, ACTR3, ACVR1, ACVR1C, ACVR2A, ACYP2, ADA2, ADAD1, ADAM17, ADAM23, ADAM29, ADAMTS3, ADCY3, ADD1, ADD2, ADGRA3, ADGRF3, ADGRL3, ADH1A, ADH1B, ADH1C, ADH4, ADH5, ADH6, ADH7, ADRA2C, AFAP1, AFF1, AFF3, AFG2A, AFM, AFP, AGA, AGAP1, AGBL5, AGFG1, AGPS, AGXT, AIFM3, AIMP1, AKAIN1, AKAP19, ALB, ALG12, ALK, ALKAL2, ALLC, ALPG, ALPI, ALPK1, ALPK2, ALS2, AMBN, AMER3, AMMECR1L, AMTN, ANAPC10, ANAPC4, ANK2, ANKAR, ANKMY1, ANKRD12, ANKRD17, ANKRD23, ANKRD29, ANKRD30B, ANKRD30BL, ANKRD36, ANKRD36B, ANKRD36C, ANKRD37, ANKRD39, ANKRD44, ANKRD50, ANKRD54, ANKZF1, ANO7, ANTXR1, ANTXR2, ANXA10, ANXA3, ANXA4, ANXA5, AOX1, AP1AR, AP1B1, AP1S3, APBB2, APCDD1, APELA, APLF, APOB, APOBEC3B, APOBEC3H, APOL1, APOL4, APOL6, AQP12A, AQP12B, AQP4, ARAP2, ARFIP1, ARHGAP10, ARHGAP15, ARHGAP24, ARHGAP25, ARHGAP28, ARHGEF33, ARHGEF38, ARHGEF4, ARK2C, ARK2N, ARL4C, ARL5A, ARL6IP6, ARL9, ARLN, ARMC9, ARPC2, ARSA, ART3, ARVCF, ASAP2, ASB1, ASB18, ASB3, ASB5, ASCC2, ASIC4, ASNSD1, ASPNAT, ASTL, ASXL2, ATAD2B, ATF2, ATG16L1, ATG4B, ATG9A, ATIC, ATL2, ATOH1, ATOH8, ATP10D, ATP5F1A, ATP5MC3, ATP5ME, ATP6V1B1, ATP6V1C2, ATP8A1, ATP8B1, ATP9B, ATRAID, AUP1, B3GALT1, B3GNT2, B3GNT7, BABAM2, BANK1, BARD1, BAZ2B, BBS12, BBS5, BBS7, BCL11A, BCL2, BCL2L11, BCL2L13, BCR, BCS1L, BDH2, BEND4, BID, BIK, BIN1, BLOC1S4, BLTP1, BMP10, BMP2K, BMP3, BMPR1B, BMPR2, BOD1L1, BOD1L2, BOK, BOLA3, BOLL, BPIFC, BST1, BTC, BZW1, C18orf32, C18orf54, C18orf63, C1D, C1GALT1C1L, C1QL2, C1QTNF6, C1QTNF7, C22orf15, C22orf31, C22orf42, C2orf42, C2orf66, C2orf68, C2orf69, C2orf72, C2orf76, C2orf78, C2orf80, C2orf92, C4orf17, C4orf33, C4orf36, C4orf46, C4orf50, C4orf51, CAB39, CABIN1, CABP7, CABS1, CACNA1I, CACNB4, CACNG2, CAD, CALCRL, CALM2, CAMK2D, CAMKMT, CAPG, CAPN10, CAPN13, CAPN14, CARD10, CARF, CASP10, CASP3, CASP6, CASP8, CATIP, CATSPERT, CAVIN2, CBR4, CBX6, CBX7, CBY1, CC2D2A, CCBE1, CCDC102B, CCDC110, CCDC116, CCDC117, CCDC121, CCDC134, CCDC138, CCDC141, CCDC142, CCDC148, CCDC149, CCDC150, CCDC157, CCDC158, CCDC178, CCDC68, CCDC74A, CCDC74B, CCDC85A, CCDC88A, CCDC93, CCKAR, CCL20, CCNA2, CCNG2, CCNI, CCNT2, CCSER1, CCT4, CCT7, CD207, CD28, CD38, CD8A, CD8B, CDCA7, CDH19, CDH2, CDH20, CDH7, CDK15, CDK5R2, CDKL2, CDKL4, CDKN2AIP, CDPF1, CDS1, CEBPZ, CEBPZOS, CECR2, CELF4, CELSR1, CENPA, CENPC, CENPE, CENPM, CENPO, CENPU, CEP135, CEP192, CEP44, CEP68, CEP76, CERKL, CERS6, CFAP184, CFAP210, CFAP221, CFAP299, CFAP36, CFAP53, CFAP65, CFAP97, CFAP99, CFC1, CFC1B, CFI, CFLAR, CGREF1, CHAC2, CHCHD5, CHEK2, CHKB, CHMP1B, CHMP3, CHN1, CHPF, CHRNA1, CHRNA9, CHRND, CHRNG, CHST10, CHST9, CIAO1, CIB4, CIDEA, CIMAP1B, CIMIP2C, CIMIP4, CIMIP5, CIMIP6, CISD2, CKAP2L, CLASP1, CLCN3, CLDN24, CLDN5, CLEC4F, CLGN, CLHC1, CLIP4, CLK1, CLNK, CLOCK, CLRN2, CLTCL1, CLUL1, CMKLR2, CMPK2, CNDP1, CNGA1, CNGA3, CNNM3, CNNM4, CNOT11, CNOT6L, CNOT9, CNPPD1, CNRIP1, CNTNAP5, COA5, COBLL1, COL25A1, COL3A1, COL4A3, COL4A4, COL5A2, COL6A3, COLEC11, COLEC12, COMMD1, COMT, COPS7B, COPS8, COPS9, COQ10B, COQ2, CORIN, COX18, COX7A2L, COX7B2, CPE, CPEB2, CPLX1, CPLX4, CPO, CPS1, CPSF3, CPT1B, CPZ, CREG2, CRELD2, CRIM1, CRIPT, CRKL, CROCC2, CRYBA2, CRYBA4, CRYBB1, CRYBB3, CRYGA, CRYGB, CRYGC, CRYGD, CSDC2, CSF2RB, CSN2, CSN3, CSNK1E, CSRNP3, CTAGE1, CTBP1, CTDP1, CTDSP1, CTLA4, CTNNA2, CUL3, CWC22, CWH43, CXCL1, CXCL10, CXCL11, CXCL2, CXCL3, CXCL5, CXCL8, CXCL9, CXCR1, CXCR2, CXCR4, CXXC1, CXXC4, CYB5A, CYB5R3, CYBRD1, CYP1B1, CYP20A1, CYP27A1, CYP27C1, CYP2D6, CYP2D7, CYP2U1, CYP4V2, CYRIA, CYS1, CYTH4, CYTIP, CYTL1, D2HGDH, DAPL1, DAPP1, DAW1, DBI, DCAF16, DCAF17, DCAF4L1, DCAF5, DCC, DCDC2C, DCHS2, DCK, DCLK2, DCTD, DCTN1, DDIT4L, DDT, DDX1, DDX17, DDX18, DDX60, DDX60L, DEFB131A, DENND6B, DERL3, DES, DGCR2, DGCR6, DGKD, DGKQ, DGUOK, DHFR, DHRS9, DHX15, DHX57, DIPK1C, DIS3L2, DKK2, DLGAP1, DLX1, DMC1, DMP1, DNAH6, DNAH7, DNAJB14, DNAJB2, DNAJB7, DNAJC10, DNAJC27, DNAJC5G, DNAL4, DNER, DNPEP, DOCK10, DOK1, DOK6, DPP10, DPP4, DPY30, DPYSL5, DQX1, DRC1, DRC11, DRG1, DRICH1, DSEL, DSG2, DSG4, DTHD1, DTNB, DTYMK, DUSP11, DUSP18, DUSP19, DUSP28, DYM, DYNC1I2, DYNC2LI1, DYSF, E2F6, ECEL1, ECRG4, EDAR, EDNRA, EFCAB6, EFEMP1, EFHD1, EFR3B, EGF, EGR4, EHBP1, EHD3, EIF2AK2, EIF2AK3, EIF2B4, EIF3D, EIF3L, EIF4E, EIF4E2, EIF4ENIF1, EIF5B, EIPR1, ELAC1, ELF2, ELFN2, ELMOD3, ELOA2, ELOVL6, EMCN, EMID1, EMILIN1, EML4, EML6, EMX1, EN1, ENAM, ENOPH1, ENPEP, ENPP6, ENTHD1, EP300, EPAS1, EPB41L3, EPB41L5, EPC2, EPCAM, EPG5, EPGN, EPHA4, EPHA5, ERBB4, ERCC3, EREG, ERFE, ERICH2, ERLEC1, ERMN, ERVMER34-1, ESPNL, ESS2, ETAA1, ETFDH, ETNPPL, EVA1A, EVC, EVX2, EWSR1, EXOC1, EXOC6B, EXOSC9, F11, FABP1, FABP2, FAHD2A, FAHD2B, FAM110C, FAM114A1, FAM117B, FAM124B, FAM13A, FAM149A, FAM161A, FAM168B, FAM171B, FAM178B, FAM184B, FAM193A, FAM227A, FAM228A, FAM228B, FAM241A, FAM47E, FAM53A, FANCL, FAP, FARP2, FASTKD1, FASTKD2, FAT1, FAT4, FBLN1, FBLN7, FBXL5, FBXO11, FBXO15, FBXO36, FBXO41, FBXO7, FBXO8, FBXW7, FDCSP, FECH, FEV, FEZ2, FGB, FGF2, FGF5, FGFBP1, FGFBP2, FGFR3, FGFRL1, FGG, FHDC1, FHIP1A, FHL2, FIGLA, FIGN, FIP1L1, FKBP1B, FKBP7, FLACC1, FMNL2, FN1, FNDC4, FNIP2, FOSL2, FOXD4L1, FOXN2, FOXRED2, FRAS1, FREM3, FRG1, FRG2, FRYL, FRZB, FSHR, FSIP2, FSTL5, FTCDNL1, FZD5, FZD7, G3BP2, G6PC2, GAB1, GABRA2, GABRA4, GABRB1, GABRG1, GAD1, GAK, GAL3ST2, GALM, GALNT13, GALNT14, GALNT3, GALNT5, GALNT7, GALNTL6, GALR1, GAR1, GAREM2, GAS2L1, GASK1B, GATA6, GATB, GBA3, GBX2, GC, GCA, GCAT, GCC2, GCFC2, GCG, GCKR, GEMIN6, GEN1, GFPT1, GGA1, GGCX, GGT1, GGT5, GGTLC2, GIGYF2, GK2, GK3, GKN2, GLB1L, GLI2, GLRA3, GLRB, GLS, GMCL1, GMPPA, GNB1L, GNLY, GNPDA2, GNRHR, GORASP2, GPAT2, GPATCH11, GPBAR1, GPC1, GPD2, GPN1, GPR148, GPR155, GPR17, GPR35, GPR39, GPR55, GPR75, GPR78, GPRIN3, GRAP2, GRB14, GREB1, GREB1L, GRHL1, GRIA2, GRID2, GRK3, GRK4, GRPEL1, GRSF1, GRXCR1, GSC2, GSTCD, GSTT2, GSX2, GTF3C3, GTPBP1, GTSE1, GUCD1, GUCY1A1, GUCY1B1, GUF1, GULP1, GYPA, GYPC, GYPE, H1-0, H2AZ1, HAAO, HADH, HADHA, HADHB, HAND2, HAUS1, HAUS3, HDAC4, HDHD2, HDHD5, HDLBP, HEATR5B, HECW2, HELQ, HELT, HERC3, HERC5, HERC6, HES6, HGFAC, HHIP, HIBCH, HIC2, HJURP, HK2, HMGB2, HMOX1, HMSD, HMX1, HNMT, HNRNPA3, HNRNPD, HNRNPDL, HNRNPLL, HOPX, HORMAD2, HOXD1, HOXD10, HOXD11, HOXD12, HOXD3, HOXD4, HOXD8, HOXD9, HPCAL1, HPF1, HPGD, HPGDS, HPS4, HPSE, HS1BP3, HS3ST1, HS6ST1, HSBP1L1, HSCB, HSD17B11, HSD17B13, HSPA4L, HSPD1, HSPE1, HTN1, HTN3, HTR2B, HTRA2, HTRA3, HTT, HYCC2, IAH1, IBSP, ICA1L, ICOS, IDH1, IDUA, IFIH1, IFT172, IFT54, IFT70A, IGFBP2, IGFBP5, IGFBP7, IGL, IHH, IKZF2, IL15, IL17RA, IL17REL, IL18R1, IL18RAP, IL1A, IL1B, IL1RN, IL2, IL21, IL2RB, IL33R, IL36A, IL36B, IL36G, IL36R, IL36RN, IL37, IL38, IMMT, IMP4, IMPACT, ING2, ING5, INHA, INHBB, INO80C, INO80D, INPP1, INPP4A, INPP4B, INPP5J, INSIG2, INTS12, INTU, IRF2, IRS1, ISX, ITGA4, ITGA6, ITGAV, ITGB1BP1, ITGB6, ITM2C, ITPRID2, ITPRIPL1, ITSN2, IWS1, JADE1, JAKMIP1, JCHAIN, JOSD1, KANSL1L, KANSL3, KATNAL2, KCMF1, KCNE4, KCNF1, KCNG2, KCNG3, KCNH7, KCNIP3, KCNIP4, KCNJ13, KCNJ3, KCNJ4, KCNK12, KCNK3, KCNS3, KCTD17, KCTD18, KCTD8, KDELR3, KDM3A, KDR, KHK, KIAA0232, KIAA0930, KIAA1328, KIAA1671, KIAA2012, KIDINS220, KIF1A, KIF3C, KIF5C, KIT, KLB, KLF11, KLF3, KLF7, KLHL14, KLHL2, KLHL22, KLHL23, KLHL29, KLHL30, KLHL5, KLHL8, KLKB1, KRCC1, KREMEN1, KRTCAP3, KYNU, L3MBTL2, L3MBTL4, LAMA1, LAMA3, LAMTOR3, LANCL1, LAP3, LAPTM4A, LARP1B, LARP7, LCLAT1, LCORL, LCT, LDAH, LDB2, LDLRAD4, LEF1, LETM1, LGALS1, LGALS2, LGALSL, LGI2, LHCGR, LHFPL7, LIAS, LIMCH1, LIMK2, LIMS1, LIMS2, LIN54, LIPG, LIPT1, LMAN1, LMAN2L, LMF2, LNPK, LNX1, LOC102724197, LONRF2, LOXHD1, LOXL3, LPIN1, LPIN2, LRAT, LRATD1, LRBA, LRIT3, LRP1B, LRP2, LRP2BP, LRPAP1, LRPPRC, LRRC30, LRRC66, LRRC74B, LRRC75B, LRRTM1, LRRTM4, LSM6, LTBP1, LY75, LYAR, LYG1, LYG2, LYPD6, LYPD6B, LZTR1, M1AP, MAB21L4, MAD2L1, MAEA, MAFF, MAIP1, MALL, MALT1, MAML3, MAN2B2, MANBA, MAP2, MAP3K19, MAP3K2, MAP3K20, MAP4K3, MAP4K4, MAP9, MAPK1, MAPK10, MAPK11, MAPK12, MAPK4, MAPK8IP2, MAPRE2, MAPRE3, MARCO, MAT2A, MATN3, MBD5, MBOAT2, MBP, MC2R, MC4R, MC5R, MCAT, MCEE, MCFD2, MCM5, MCM6, MCUB, MDH1, MDH1B, ME2, MED15, MED28, MEI1, MEIS1, MEMO1, MEPE, MERTK, METAP1, METAP1D, METTL14, METTL21A, METTL4, METTL5, METTL8, MEX3C, MFAP3L, MFF, MFNG, MFSD2B, MFSD6, MFSD8, MGARP, MGAT4A, MGAT4D, MGAT5, MGST2, MIB1, MICALL1, MIEF1, MIOX, MITD1, MLPH, MMAA, MMADHC, MMP11, MMRN1, MN1, MND1, MOB1A, MOB1B, MOB4, MOCOS, MOGAT1, MOGS, MOV10L1, MPHOSPH10, MPP4, MPPE1, MPPED1, MPV17, MREG, MRFAP1, MRFAP1L1, MROH2A, MRPL1, MRPL19, MRPL30, MRPL35, MRPL40, MRPL44, MRPL53, MRPS18C, MRPS5, MRPS9, MRTFA, MSANTD1, MSGN1, MSH2, MSH6, MSMO1, MSTN, MSX1, MTA3, MTCL1, MTERF4, MTHFD2L, MTIF2, MTLN, MTMR3, MTNR1A, MTTP, MTX2, MXD1, MXD4, MYH9, MYL1, MYL12A, MYL12BP2, MYL5, MYO18B, MYO1B, MYO3B, MYO5B, MYO7B, MYOM1, MYOZ2, MYT1L, MZT2A, MZT2B, N4BP2, NAA11, NAA15, NAAA, NAB1, NABP1, NAF1, NAGA, NAGK, NAP1L5, NAT8, NBAS, NBEAL1, NCAPH2, NCK2, NCKAP1, NCKAP5, NCOA1, NDC80, NDNF, NDST3, NDST4, NDUFA10, NDUFA6, NDUFAF7, NDUFB3, NDUFC1, NDUFS1, NDUFV2, NEDD4L, NEFH, NEIL3, NEK1, NELFA, NEMP2, NETO1, NEU2, NEU4, NEURL3, NEUROD1, NEUROG2, NF2, NFE2L2, NFKB1, NFU1, NFXL1, NGEF, NHEJ1, NICOL1, NIF3L1, NIPAL1, NIPSNAP1, NKX1-1, NKX3-2, NKX6-1, NLRC4, NMI, NMS, NMU, NMUR1, NOA1, NOAZFP, NOCT, NOL10, NOL4, NOP14, NOP58, NOSTRIN, NOTO, NPAS2, NPC1, NPFFR2, NPHP1, NPNT, NPPC, NPTXR, NPY1R, NPY2R, NPY5R, NR3C2, NR4A2, NRBP1, NRP2, NRXN1, NSD2, NSG1, NSUN7, NT5C1B, NT5DC4, NTSR2, NUCLEOLIN, NUDT6, NUDT9, NUP35, NUP50, NUP54, NWD2, NXPH2, NYAP2, OBSL1, OCIAD1, OCIAD2, ODAM, ODAPH, ODC1, OLA1, OPRPN, OR6B2, ORC2, ORC4, ORMDL1, OSBP2, OSBPL6, OSM, OST4, OSTC, OTOF, OTOP1, OTOS, OTX1, OXER1, P2RX6, PACRGL, PACSIN2, PAIP2B, PALLD, PANX2, PAPOLG, PAPSS1, PAQR3, PARD3B, PARD6G, PARM1, PARVB, PARVG, PASK, PATZ1, PAX3, PAX8, PCARE, PCBP1, PCDH10, PCDH18, PCDH7, PCGF1, PCGF3, PCYOX1, PDCD1, PDCL2, PDCL3, PDE11A, PDE1A, PDE5A, PDE6B, PDE6D, PDGFB, PDGFC, PDGFRA, PDHA2, PDIA6, PDK1, PDLIM3, PDLIM5, PDS5A, PECR, PELI1, PER2, PES1, PEX13, PEX26, PF4, PF4V1, PFN4, PGAP1, PGCKA1, PGM2, PGRMC2, PHETA2, PHF21B, PHLPP1, PHOSPHO2, PHOX2B, PI4K2B, PIAS2, PICK1, PID1, PIEZO2, PIGF, PIGG, PIGN, PIK3C3, PIK3IP1, PIKFYVE, PIM3, PITPNB, PITX2, PIWIL3, PJVK, PKD2, PKDCC, PKP4, PLA2G12A, PLA2G6, PLA2R1, PLAC8, PLCD4, PLCL1, PLEK, PLEKHA3, PLEKHH2, PLEKHM3, PLGLB1, PLGLB2, PLK4, PLRG1, PLXNB2, PMAIP1, PMS1, PNKD, PNO1, PNPLA5, PNPT1, POLDIP3, POLE4, POLI, POLN, POLR1A, POLR1B, POLR2B, POLR2D, POLR2F, POMC, POTEC, POTEE, POTEF, POTEI, POTEJ, POU3F3, POU4F2, PPA2, PPARA, PPARGC1A, PPAT, PPBP, PPEF2, PPID, PPIG, PPIL2, PPM1B, PPM1F, PPM1G, PPM1K, PPP1CB, PPP1R1C, PPP1R21, PPP1R7, PPP2R2C, PPP3CA, PPP3R1, PPP4R1, PPP6R2, PRADC1, PRDM5, PRDM8, PREB, PREPL, PRKAG3, PRKCE, PRKD3, PRKG2, PRKRA, PRMT9, PROC, PRODH, PROKR1, PROM1, PROM2, PRPF40A, PRR14L, PRR27, PRR30, PRR5, PRSS12, PRSS48, PSAPL1, PSD4, PSMA8, PSMD1, PSMD14, PSME4, PSTPIP2, PTCD3, PTGR3, PTH2R, PTMA, PTPN13, PTPN18, PTPN2, PTPN4, PTPRM, PTPRN, PTRHD1, PUM2, PUS10, PVALB, PXDN, PYURF, QDPR, QPCT, QRFPR, QTMAN, R3HDM1, RAB10, RAB11FIP5, RAB12, RAB17, RAB1A, RAB27B, RAB28, RAB31, RAB36, RAB3GAP1, RAB6C, RABL2A, RABL2B, RAD51AP2, RALB, RALBP1, RAMP1, RAP1GDS1, RAPGEF2, RAPGEF4, RAPH1, RASD2, RASGEF1B, RASGRP3, RASL10A, RASL11B, RASSF6, RBFA, RBFOX2, RBKS, RBM43, RBM44, RBM45, RBM46, RBMS1, RBPJ, RBX1, RCHY1, REEP1, REG1A, REG1B, REG3A, REG3G, REL, RELL1, RESP18, REST, RETREG2, RETSAT, REV1, RFC1, RFTN2, RFX8, RGL4, RGPD1, RGPD2, RGPD4, RGPD8, RGS12, RHBDD1, RHBDD3, RHOB, RHOH, RHOQ, RIF1, RIMBP3C, RIT2, RMC1, RMDN2, RMND5A, RNASEH1, RND3, RNF125, RNF144A, RNF149, RNF150, RNF152, RNF175, RNF181, RNF185, RNF212, RNF215, RNF25, RNF4, RNMT, RNPEPL1, ROCK1, ROCK2, RPE, RPL17, RPL3, RPL31, RPL34, RPL37A, RPL9, RPRM, RPS27A, RPS3A, RPS7, RRH, RRP7A, RSAD2, RSPH14, RTCB, RTKN, RTL10, RTL6, RTN4, RTN4R, RTP5, RTTN, RUFY3, RUFY4, RXFP1, S100P, SACK1F, SAG, SALL3, SAMM50, SANBR, SAP130, SAP30, SATB2, SBF1, SCARB2, SCD5, SCFD2, SCG2, SCLT1, SCLY, SCN1A, SCN2A, SCN3A, SCN7A, SCN9A, SCOC, SCRG1, SCRN3, SCTR, SCUBE1, SDAD1, SDC1, SEC11C, SEC14L2, SEC14L3, SEC14L4, SEC14L6, SEC24B, SEC24D, SEH1L, SEL1L3, SELENOI, SELENOM, SELENOO, SEMA4F, SERHL2, SERPINB11, SERPINB12, SERPINB13, SERPINB2, SERPINB3, SERPINB4, SERPINB5, SERPINB7, SERPINB8, SERPIND1, SERPINE2, SERTAD2, SESTD1, SETD7, SEZ6L, SF3A1, SF3B1, SF3B6, SFI1, SFRP2, SFXN5, SGCB, SGMS2, SGO2, SGPP2, SGSM1, SGSM3, SH2D6, SH3BP1, SH3BP2, SH3BP4, SH3D19, SH3RF1, SH3TC1, SH3YL1, SHISA3, SHISAL1, SHROOM3, SIGLEC15, SIRAL2, SIX2, SIX3, SKA1, SKOR2, SLAIN2, SLBP, SLC10A4, SLC10A7, SLC11A1, SLC14A1, SLC16A14, SLC16A8, SLC19A3, SLC1A4, SLC20A1, SLC23A3, SLC25A1, SLC25A12, SLC25A17, SLC25A18, SLC25A31, SLC25A4, SLC26A1, SLC2A11, SLC2A9, SLC30A6, SLC30A9, SLC35E4, SLC35F5, SLC35F6, SLC35G4, SLC38A11, SLC39A10, SLC39A8, SLC3A1, SLC40A1, SLC49A3, SLC4A10, SLC4A1AP, SLC4A3, SLC4A4, SLC4A5, SLC5A1, SLC5A4, SLC5A6, SLC5A7, SLC66A3, SLC67A2, SLC75A1, SLC7A11, SLC7A4, SLC8A1, SLC9A2, SLC9A4, SLC9B1, SLC9B2, SLIT2, SMAD1, SMAD2, SMAD4, SMAD7, SMARCA5, SMARCAD1, SMARCAL1, SMARCB1, SMC1B, SMC6, SMCHD1, SMDT1, SMIM14, SMIM21, SMIM31, SMIM43, SMIM45, SMPD4, SMR3A, SMR3B, SMTN, SMYD1, SMYD5, SNAP29, SNCA, SNED1, SNORC, SNRNP200, SNRNP27, SNRPD1, SNRPD3, SNRPG, SNTG2, SNU13, SNX17, SNX25, SOCS5, SOCS6, SOD3, SORCS2, SOS1, SOWAHB, SOWAHC, SOX11, SP100, SP110, SP140, SP140L, SP3, SP5, SP9, SPAG16, SPARCL1, SPATA18, SPATA3, SPATA31H1, SPATS2L, SPC25, SPCS3, SPDYA, SPECC1L, SPEG, SPHKAP, SPMAP2L, SPMIP2, SPOCK3, SPON2, SPP1, SPP2, SPR, SPRED2, SPRY1, SPTBN1, SRBD1, SRD5A3, SREBF2, SRP72, SSB, ST13, ST3GAL5, ST6GAL2, ST8SIA3, ST8SIA5, STAM2, STAMBP, STAP1, STARD6, STARD7, STAT1, STAT4, STATH, STBD1, STEAP3, STIM2, STK11IP, STK16, STK17B, STK25, STK32B, STK36, STK39, STON1-GTF2A1L, STOX2, STPG2, STRADB, STX18, SUCLG1, SULT1B1, SULT1C2, SULT1C3, SULT1C4, SULT1E1, SULT6B1, SUMO1, SUN2, SUPT7L, SUSD2, SYCE3, SYN3, SYNGR1, TAB1, TACC3, TACR1, TACR3, TADA2B, TAF1B, TANC1, TANGO2, TANK, TAPT1, TBC1D1, TBC1D14, TBC1D19, TBC1D8, TBC1D9, TBCK, TBX1, TCF20, TCF23, TCF4, TCF7L1, TCN2, TDO2, TDRD15, TEC, TEF, TET2, TET3, TEX261, TEX44, TFIP11, TFPI, TGFA, TGFBRAP1, TGIF1, TGOLN2, THAP4, THAP6, THAP7, THAP9, THNSL2, THOC1, THOC5, THSD7B, THUMPD2, TIA1, TIFA, TIGD1, TIGD2, TIGD4, TIMCC, TIMM21, TIMP3, TKTL2, TLK1, TLR1, TLR2, TLR3, TLR6, TLX2, TM4SF20, TMBIM1, TMEFF2, TMEM121B, TMEM127, TMEM128, TMEM129, TMEM131, TMEM131L, TMEM144, TMEM150A, TMEM150C, TMEM154, TMEM156, TMEM163, TMEM165, TMEM17, TMEM175, TMEM177, TMEM178A, TMEM18, TMEM182, TMEM184B, TMEM184C, TMEM185B, TMEM191C, TMEM192, TMEM200C, TMEM214, TMEM237, TMEM247, TMEM33, TMEM37, TMEM87B, TMPRSS11A, TMPRSS11B, TMPRSS11D, TMPRSS11E, TMPRSS11F, TMPRSS6, TMSB10, TNFAIP6, TNFRSF11A, TNFRSF13C, TNIP2, TNIP3, TNP1, TNRC6B, TNS1, TOB2, TOGARAM2, TOM1, TOMM22, TOP3B, TP53I3, TPO, TPRKB, TRABD, TRABD2A, TRAK2, TRAPPC11, TRAPPC12, TRAPPC8, TRIB2, TRIM2, TRIM54, TRIM60, TRIM61, TRIML1, TRIML2, TRIOBP, TRIP12, TRMT10A, TRMT2A, TRMT44, TRMT61B, TRPC3, TRPM8, TSGA10, TSHZ1, TSLIG2, TSLIG3A, TSN, TSPAN5, TSPO, TSPYL6, TTC21B, TTC27, TTC28, TTC29, TTC31, TTC32, TTC38, TTC39C, TTC7A, TTL, TTLL1, TTLL12, TTLL4, TTLL8, TTN, TUBA3E, TUBA4A, TUBA8, TUBB6, TUBB8B, TXK, TXN2, TXNDC2, TXNDC9, TXNL4A, TXNRD2, TYMP, TYMS, TYW5, UBA6, UBE2D3, UBE2E3, UBE2F, UBE2K, UBE2L3, UBR3, UBXN2A, UBXN4, UCHL1, UCN, UCP1, UFD1, UFSP2, UGDH, UGGT1, UGP2, UGT1A6, UGT2A3, UGT2B10, UGT2B11, UGT2B15, UGT2B17, UGT2B28, UGT2B4, UGT2B7, UGT8, UNC50, UNC5C, UNC80, UPB1, UPK3A, UPP2, UQCR10, USO1, USP14, USP18, USP37, USP38, USP39, USP40, USP46, USP53, UTP3, UVSSA, UXS1, VAMP5, VAMP8, VAPA, VAX2, VEGFC, VIL1, VIT, VPS54, VRK2, VSNL1, VWA3B, VWC2L, WBP2NL, WDCP, WDFY1, WDFY3, WDPCP, WDR1, WDR12, WDR17, WDR19, WDR33, WDR35, WDR43, WDR54, WDR7, WDR75, WDSUB1, WFS1, WIPF1, WNT10A, WNT6, WNT7B, WWC2, XBP1, XDH, XIRP2, XPNPEP3, XPO1, XRCC5, XRCC6, YES1, YIPF4, YIPF7, YPEL1, YPEL5, YWHAQ, ZAP70, ZAR1, ZBED11, ZBTB49, ZBTB7C, ZC3H15, ZC3H8, ZCCHC2, ZCCHC4, ZDBF2, ZDHHC8, ZEB2, ZFAND2B, ZFP36L2, ZFP42, ZFYVE28, ZGRF1, ZNF141, ZNF142, ZNF24, ZNF280A, ZNF385B, ZNF396, ZNF397, ZNF407, ZNF513, ZNF514, ZNF516, ZNF518B, ZNF519, ZNF521, ZNF532, ZNF638, ZNF70, ZNF721, ZNF732, ZNF74, ZNF804A, ZNF827, ZNG1B, ZNRF3, ZRANB3, ZSCAN30, ZSWIM2
